Paper: PMC12434238
Source: Rummagene, which extracts columns of genes from supplementary tables. Genes are given as human symbols even where the study used another organism, and not in the table's order.

Column: main.nxml-Table_1-Genes
Genes (8): ADM2, BCL2, CCND1, CCND2, CDK1, CDK2, CYP11A1, GAPDH
